Paper: PMC10175742
Source: Rummagene, which extracts columns of genes from supplementary tables. Genes are given as human symbols even where the study used another organism, and not in the table's order.

Column: pnas.2212118120.sd02.xlsx-DCMvNFC-Gene_names
Caption: Dataset S02 (XLSX)  Click here for additional data file
Genes (1601): CASC3, FKBP15, ZBTB38, SNTB1, TP53BP1, MAP1S, SASH3, PDZD2, NIBAN1, PRP4K, ALDOA, SORBS3, TRAFD1, SOD1, PICALM, EPB41L3, EIF5B, CAMK2D, MYCT1, IRS2, MAP3K5, SYNPO2L, EIF4EBP1, ANK2, USP7, APPL1, SRSF11, TAF12, U2AF2, RIPK1, CALD1, DSP, RYR2, MFF, NSFL1C, KIF13B, PRKAB2, DOCK7, SF1, MYL2, DARS1, ZFP36, SIPA1L2, PHC3, LARP1, RIC1, BNIP2, SGTA, UBR4, NUP214, NIBAN2, HNRNPC, MIB2, SCAF4, FLNB, DMXL1, TAMALIN, TGOLN2, LDB3, CYC1, PERM1, UQCRC2, PTK2B, CDC42EP1, DOK7, MCM2, ATG2B, GLCE, LDAF1, ANKLE2, VPS13D, LMTK2, STRN, LGALS3BP, GPATCH8, PKM, MAP4, CADPS, ZMYND8, FOXK1, AFAP1L1, EXOC1, DSG2, TOMM70, MEF2C, PPP2R5D, PLIN5, HSP90AA1, HYCC1, MAP3K11, PRR33, DLGAP4, TRAK1, VASP, MYH4, P4HB, LMNB2, DCLK1, PARN, NUCKS1, TRIOBP, PRKAG2, CYB5R3, COPB2, ENAH, SLC2A4, SPECC1L, SPR, HSPB7, YBX3, POPDC1, ALG3, RHBDF1, HADHA, OCIAD1, CALCOCO2, RABEP1, PARD3, GATAD2B, HECW2, SCN5A, GFPT1, CDS2, PLPP7, TFG, FGA, PRUNE1, ACTR10, PHIP, PPP1R9B, PRPF40B, PTPN12, VCAN, RNF216, EIF2A, SMAP2, PAWR, ATAT1, BET1L, MINDY1, CARHSP1, CKB, ANKRD2, COA5, PALLD, TNS3, DNMT3A, UQCRH, SNCG, SMCR8, PHRF1, FRY, RABGAP1L, ARHGAP17, RIPOR1, PSD3, LRRC47, RBM8A, LARP6, HSPB6, PLCL1, FBXW9, ARVCF, ABLIM1, GAB1, NDUFB11, C2CD5, LMOD2, SIK3, EFHD2, PBDC1, SLC20A2, PIK3C2A, TBC1D4, ITSN2, GPRC5B, CIC, MYO18A, WDR26, SMPX, NAA30, DPYSL2, BOD1L1, CLIP1, KIF21A, ARL6IP4, SCAMP2, DVL3, ATP1A2, HDAC2, MAOA, CERT1, CENPC, UCHL3, FRS2, AIFM1, DLG5, SCN7A, HCFC1, VIPAS39, MCOLN1, ABL1, CAAP1, AMOTL2, CBY1, MAP1A, PSMD11, SPTAN1, IRF2BP2, RSL1D1, WDR81, JMY, KANK3, TOMM20, COPE, PRRC2B, KIF15, WNK2, PKN2, DENND4C, TOM1, PCYT2, ERBB2, SRSF1, PTDSS2, CNOT12, C19orf47, ZBTB20, LAP3, AK1, MLPH, ALPK2, EHBP1L1, EFR3B, MAP3K3, PGM2L1, AKT2, ATAD1, PGM3, GJA3, HMGN1, PML, HNRNPA1, KBTBD11, SH3KBP1, HK1, EAF1, NAGK, DBNL, THUMPD1, TCEA3, NES, TCOF1, SEC31A, CNNM3, HSPA5, EXOC7, BIRC6, HNRNPUL1, FXR1, MTFR1, SORBS2, GTPBP1, DUSP28, DPF2, PNPLA7, MYEF2, ASMTL, SLAIN2, CPSF7, DTNA, BAD, SMIM1, NBN, RAPGEF1, SGCA, TH, PPM1K, CRYZ, GPN1, DNAJC21, PPP1R13L, SRPK3, HARS2, ARHGAP35, CANX, MDH1, MB, RAPH1, HERC1, YBX1, ZDHHC20, LDHA, ALPK3, ASAP2, TJP2, NEBL, DPYSL3, NADK, R3HCC1, CDC26, ATP5F1B, ENO1, URI1, TPM1, MRPS16, EXOC4, IGFBP1, C1orf198, SEPTIN7, CAVIN4, PCDH12, NSUN2, SHARPIN, NBEA, RETREG3, XIRP1, SIK2, ARFGAP2, SLC12A7, MPP1, LDHB, CLGN, PLEKHA6, CCDC25, CLASP2, BCKDK, GRAMD2B, FXYD1, SH3BP5L, PDE4D, RCSD1, SSB, LMO7, NAP1L4, SLC25A46, RERE, ATP5F1C, MPP2, KANK2, SUZ12, DDX42, MVD, DLC1, PXN, TCAP, SNRNP70, PPP1R1A, APBB2, SUGP1, GTF3C3, KRI1, GPBP1, FRYL, CDK17, PARVA, PATL1, TOP2B, PTPN11, CDK13, PFKP, FGD5, USP8, MEF2D, MTSS2, ITGA7, RALBP1, TMPO, NMNAT1, PGAM1, ADRB1, RAF1, UCK1, MTFR1L, RPS3, DAPK2, CHMP2B, HSPA12B, SLC12A4, PACSIN1, TAX1BP1, PLIN4, NHERF1, RNF20, MCF2L, CHLSN, ULK3, OTUB1, USP14, USO1, TRAM1, PCNP, KHDRBS1, HIC1, SHC1, PCCA, CSNK1G3, FSTL1, DHX29, LZTS1, RBM15, AGAP1, CARMIL1, NOS1AP, CNP, ANTXR1, ARID1A, PTPRU, PKP4, RMDN3, VPS50, CACNA1C, CSDC2, OSTF1, USP9X, SRSF4, RIN2, TPPP, PLCG1, PHB1, FLNC, NAV1, LRRFIP1, GAB2, SRCAP, PYGO2, SEPTIN4, ARHGEF17, ARHGAP1, CCM2, PABIR2, STOML2, SIRT2, NAA15, PUS1, OTUD4, HECTD1, SUB1, MCRIP2, FARP1, BYSL, NUMA1, VCPIP1, PFDN4, REEP1, OBSL1, RBM14, SCAF11, PPP6R3, GDAP1, SSPN, FBLN2, SF3A1, PNPLA2, MYO18B, HDGF, AKAP12, GSC, SEC61B, LRBA, SORBS1, FAM53B, ACLY, EML4, ERCC5, C9orf78, CRIP2, PITPNM1, KLC4, TXLNA, GAS2, PEAK1, PCDH1, TMEM230, TBX2, PLEKHA5, NR2C2, TANC1, LIMCH1, ZNF592, OSBPL6, CNN3, SRCIN1, RALGAPA1, SEPTIN9, NDRG4, UBXN1, ITPRID2, ARHGAP31, POLM, RPS6, FILIP1L, PSMA3, AHDC1, XPR1, NFATC2, HRC, KANK1, RAD23A, PEBP1, RSRC2, CCDC9B, RNF31, CSRP3, LPP, MAP2K2, PEX1, LARP4, CRYAB, OXSR1, HMGCS1, EPRS1, TMEM51, MYSM1, PDK4, RETREG2, ZNF536, MYBPC3, NADK2, ITGA5, PGM1, CDH6, FBN1, FRMD4A, TRPM7, FXR2, SF3B1, SASH1, GTF2F1, DCTN2, PDLIM2, HNRNPA3, ARFIP1, PLA2G4A, AKT1, CTNND1, SLC8A1, PCM1, RRP12, ARHGAP10, CRK, PTPRK, SSH2, HSP90AB1, MYOM3, PPP1R1C, MTMR2, CD2BP2, VPS13A, ABCA2, STAT3, TNIK, POPDC2, PACSIN3, NUCLEOLIN, PTK2, DOCK11, PLEKHF2, SYNRG, NOP58, CSTF3, VIRMA, IGF2BP2, CAMK2G, PTPN14, STK33, ZNF185, CD2AP, SSH3, NOP56, DLD, MARK3, DNAJB6, BZW1, MAP4K5, CIRSR, MINK1, EIF4EBP3, COG3, STX17, POGZ, STK39, ZFYVE19, MARK2, FRK, SAMM50, EIF3K, EGFR, NFATC4, ARHGEF12, ADH5, SCAMP3, PDLIM5, TMSB4X, MAPK4, GALNTL6, KCTD12, PGM5, LIPE, FASN, WIPF3, IQSEC1, SYNE1, SUCLA2, VAMP4, MAVS, DCP1A, ABLIM3, TNPO2, C1orf21, MACROH2A1, ANKIB1, UNK, EVI2B, CHCHD6, ANKRD17, C5AR1, SEC22B, NUDT12, SUPV3L1, RTN4, PSMD4, HSPB3, TSC2, TBC1D1, PDS5A, ATXN1, RRAD, SH2B3, BSG, CCR1, MACF1, LEO1, STARD13, CCDC6, MTUS2, FBXO16, EFR3A, NIPBL, SRF, ABI1, ATP5PB, LSM14A, PLCD3, RRAS2, NFIA, CDKN1B, RBM12B, NUP107, SSR1, RAP1GAP2, SPATS2L, SEPTIN5, MYH9, IRF2BP1, STIM1, TBC1D5, SMARCC2, SLC25A4, SCFD1, PRKAR2B, BIN2, MYL3, HTR7, CSNK1E, PCK2, EBAG9, FNBP1L, EPN1, NRDC, ACACB, CDK12, ATG9A, PTF1A, CTPS1, CTNNA3, CXADR, POLR2M, ANPEP, ADCY9, PHACTR2, MLIP, EIF4G3, ZHX3, ATXN2L, NUFIP2, XRCC6, APRT, SNX29, PALM2AKAP2, GJA1, TFEB, PKP2, DAXX, WRAP53, PPP1R3D, ARHGAP27, TJAP1, LIMD1, ASAP1, PCNT, ZEB2, PHKB, NDRG3, UBA1, CDKN1C, LRRFIP2, TRIM28, CLEC14A, SLC25A11, MAPRE3, MIGA2, TCEA1, RBBP6, USP20, STK11, PLEKHA7, WDR62, FGD1, DLG1, CTTN, PPP1R14A, CAV1, STRIP2, ARHGAP21, ROCK1, BNIP3, SVIL, RGS3, NEDD1, MAF1, PPFIA1, PLEKHO2, ABCF1, PPP1R12C, ABLIM2, TPR, ADGRL2, AHCTF1, OPTN, RNF123, BAZ1B, MYPN, FHIP1B, CCNY, SPTBN1, SYNE2, ESAM, RASIP1, WTAP, FAM110B, PPM1J, PRDX1, RAB11FIP5, UTRN, FNBP4, TMF1, TBC1D2B, UBE4B, CLNS1A, ARFGEF2, UPF1, BAG6, CLASP1, FLII, HNRNPK, SGIP1, RNF207, MECP2, HNRNPD, ZNF106, IRAG1, WDR70, SCG2, MEPCE, MYCBP2, NCOR1, FARP2, RBM12, HDLBP, MED1, GPHN, GBF1, NDRG1, SUDS3, NEMF, KTN1, TRA2A, ATP5PD, OSBPL8, RABEP2, FERMT2, EIF2B5, FSBP, TOE1, JPT1, KCNJ8, FUNDC2, MINDY2, PPP1R12B, DNAJC5, GOT1, KDM1A, REEP4, SYNM, SEMA4B, HACD3, NUCB1, ARMCX3, ZYX, SPEG, MADD, EYA1, EMD, FUNDC1, DNAJB11, PRKCA, NFIB, GCFC2, CTR9, MCAM, SAFB, BAG3, ARRB1, VDAC2, CKMT2, KHSRP, PRKCD, MACO1, RNF113A, HIPK2, VCL, ATRX, MCC, AKAP11, EXOC5, CALU, ABHD2, DEK, HDAC7, UBFD1, PPP6R2, PHKA2, TRIM54, TFIP11, KLC2, GPATCH2, EEF2, SPAG9, PHLDB1, PFKM, SMC3, ATF7IP, AAK1, IDH2, PCIF1, HDAC1, CHRM2, PDCD5, USP5, EHD2, SNAP23, NDUFB4, CMYA5, CDK14, PRKRA, HSPB1, LRCH4, VAPB, JCAD, VTI1B, TLN2, EHBP1, TSC22D3, STARD10, PLG, WDR20, APOO, SPARCL1, SIPA1, NEXN, NCKAP5L, OSBPL3, TMCC1, TRIM3, ACSL1, PLEKHA2, GYS1, RANBP3, TMEM40, NFATC2IP, SLC16A1, ATP1A3, SLTM, G3BP1, NIN, ZNF768, C11orf96, DENR, POLR3E, PRKG1, AFDN, MYH7, RFX1, SKIC2, PDHA1, PDE1C, LRRC10, TFE3, TLN1, AQP1, DCAF6, MYH14, MTSS1, KIAA1143, MPRIP, MYO9B, KIF13A, SMARCC1, CLUH, SP3, NCOA7, PNPLA6, SH3RF2, DCAF5, ADRB2, DENND4A, KCNH2, SLK, ANKRD55, UTP20, BCLAF1, LIMA1, CSNK1D, ARMCX6, RPRD2, KALRN, PNN, ATP2A2, SLC16A7, GAPDH, TRPT1, RPTOR, PRKCH, SP100, SH3PXD2A, SAMD4A, ARFGAP1, CDC42BPB, CDKL5, SHB, NELFE, PI4K2A, PSIP1, SLC12A6, NPM1, TEK, HIRIP3, SLC25A20, PNKP, APBB1, RABGAP1, VSIR, SART1, STT3B, IWS1, SMARCA5, MAP3K7, STK11IP, OGFR, FNBP1, U2SURP, CUBN, SERBP1, MYH11, AMOTL1, PABIR1, UBAP2L, LMNA, RAI1, EPB41L5, JUP, NCK2, WAPL, AMPD2, PRKAA2, CEP170, TAB2, ATP5PO, SLC35H1, UBL7, CCM2L, UBR5, PARG, APOBEC2, SMTNL2, NEFM, OXR1, PABPN1, FKBP1A, WDR44, TCEAL3, GEMIN4, EPS8, SPTB, CDK16, BPTF, HSPG2, MFGE8, PFKFB2, SPG21, TACC2, STX7, EPB41L2, MEF2A, MGRN1, BCL2L13, PGRMC2, AKT1S1, TRIP10, ACO2, SIN3A, SNX17, FBXO42, FHL2, TPD52L2, STBD1, KPNA3, PI4KA, NACA, TBXA2R, TMX1, GOLGA2, OBSCN, DKC1, FCHO2, TNNI3, ALS2, PPP1R7, PUM2, SGPP1, ACTN2, MCCC1, GAPVD1, CRTC3, EIF3B, PEX19, SHROOM4, CTTNBP2NL, NELFA, CDC42EP4, PDAP1, TERF2IP, PCYT1A, ADCY6, WWP2, PACS2, WFS1, CTNNA1, OSTM1, LRIG1, ITSN1, ANO6, VDAC1, CCDC85A, GRB14, SLC4A3, NF1, RIF1, MAP4K4, NCOR2, FILIP1, TBC1D15, IFI16, PLCL2, SCRIB, CCDC86, STRN4, DCLK2, SRRM2, STXBP5, ADGRA2, PIP4P2, CAVIN2, TRAPPC9, NUP98, ARMC10, C2CD2L, SYNPO, ETV6, DYNC1LI1, KNG1, AP3B1, TSC22D4, RBM4, GPS1, MED24, SCCPDH, PACS1, CASKIN2, SRRM1, SQSTM1, WWTR1, SLC4A4, PSMD2, STAU1, MON1A, CCDC141, MAST4, FN1, ACIN1, TPD52, MICAL3, CEP128, DBT, SMTN, PLD1, APEH, MTX3, MAOB, COBLL1, ELMO1, COBL, FYCO1, TPMT, CAMK2B, SNW1, CHAMP1, CD44, MTRES1, EDC4, ACAP2, RBM25, ARHGAP23, ZBTB7A, IL6ST, EPN2, BCL9L, ZRANB2, CLIP2, PHACTR1, EPB41, MAP7D1, ATXN3, MYLK, DLAT, ANKS1A, NONO, ZC3HC1, TAGLN, TRIP12, HNRNPA2B1, AK4, AQP7, LATS1, CPT1B, CHGB, PSMB5, PRKAR1A, PSMD1, CRTC2, KANSL3, TNS1, NOS3, MYOZ2, PRPSAP2, HEATR6, VDAC3, DES, ARHGAP5, PPIP5K1, CYLD, MYH6, MXRA7, CD248, SNX24, WDR48, PTGDR2, SLC4A1, SLC9A1, RBM39, EML1, RCOR1, CXorf38, ITPR3, CDH2, MTMR12, KIDINS220, MICALL1, GSS, AKAP13, WASHC4, SEC16A, KIAA1217, ATP11A, ALDOC, CAMSAP2, SYNPO2, DDX24, MATR3, DTD1, PKN1, RBM17, PIAS1, TRAPPC8, PROB1, MTOR, STX4, XRCC1, APOE, DOCK6, ATP5MK, APOL1, SHANK3, SZRD1, LEMD3, HTT, SPHKAP, PDE4A, SHROOM3, AAMDC, NAPA, SARS2, MYLK3, HSPD1, MTUS1, VIM, CTNND2, RANBP2, PHKA1, EPS15, ARHGAP29, PLXDC2, TXLNB, PI4KB, JPH1, GPI, DARS2, PPP1R3G, COIL, NMT1, PMPCB, KLHL22, ALDH7A1, ATP5PF, SERINC1, ZNF687, PPP2R5A, CYB5R1, MAPK8IP3, TAGLN2, CCDC8, SMN1, STK10, EPS15L1, STUB1, BCKDHA, ATG16L1, IMMT, CAVIN3, WNK1, PDS5B, UBXN7, PCBP1, USP47, FAM171A1, CHCHD3, SEMA4C, IGF2R, SYN1, UBE2V1, S100A9, SUGP2, EVL, CKM, PAXX, PDZRN3, TRAK2, AP3D1, SH3GL1, CAST, STARD8, SNRNP200, HTATSF1, GTF3C4, CAP1, LPIN1, LASP1, CD34, ANK1, ETFA, HOMER3, ARK2N, SRL, DBN1, NCK1, OSBP, BRAF, AMPD3, RALY, FBXL20, IRF2BPL, MDH2, PIP5K1B, MYZAP, POU4F1, CDC42EP3, SCARF1, MRPS17, USP39, FLCN, RAB23, CASKIN1, ZNF830, BIN1, MARK1, ADD3, LARP1B, MAP2, YAP1, PPP1R12A, DYNC1H1, PPFIBP1, SLC30A1, THSD4, GPRIN3, HSPA4L, CYBRD1, LCP1, NAF1, STMN1, TALDO1, CDK18, RICTOR, HLA-A, KLHL31, LAMC1, PHACTR4, BCAM, EIF4G1, AKAP1, SNTB2, ATP2B4, REPS1, NOL3, HSPB8, TBX3, EDC3, IQGAP2, CGNL1, VPS4B, CYCS, ARAF, CAMSAP1, RGL2, SERPINB6, PAK2, EYA4, CEP68, GIGYF1, XPO4, ADARB1, SNRK, SERPINC1, STAG2, SOS1, APC, DFFA, LGALS1, PARVB, RBM20, CHD6, TJP1, MAPK1, PDCD4, GARRE1, FLNA, C10orf71, ARHGEF11, PARK7, DCAF8, PEA15, CAVIN1, ADD1, UGP2, EEF1B2, OSBPL11, RHBDF2, RSF1, ATP8A1, BLTP1, PDE3A, DYNC1I1, MLF2, ESYT2, C1orf52, INF2, PRCC, ZC3H15, MYOM2, EIF4EBP2, MVB12A, RALGAPB, TNS2, CHMP3, PRKAR2A, MTDH, SNTA1, PJA2, PLN, RPS6KA3, NDRG2, HNRNPUL2, NEK1, GOLGA4, FMNL2, RNF214, CCNYL1, CTNNB1, AFAP1, AGFG1, SON, CACNB2, GOLGA3, DNM2, JARID2, FNDC3B, PGBD2, LUZP1, ALPL, AP2M1, IL17RA, MBP, AHNAK, TRAPPC10, DMTN, RPS3A, MKNK2, DAP, CLIC6, CAV2, LYN, RPIA, TPI1, LBH, SH3D19, PPIL4, CSRP1, MAPT, THRAP3, UBE2J1, PRKAB1, ATXN2, NRBP2, TBC1D25, KPNA4, ARHGAP6, PLEKHF1, MIA3, CD74, ACSS2, CYB561, HDAC4, FRMD8, GIGYF2, STRIP1, PDLIM4, CPSF4, NOB1, PGM2, PPFIBP2, NFIC, DOCK2, DDX54, PGRMC1, PPAN, ZC3H13, RBM10, ZDHHC5, SPECC1, ABI3, USP10, SRSF10, USP24, ZMYM4, TGFB1I1, DHCR7, MTMR3, ARHGEF6, DNM1L, LMOD1, PLIN1, PANK2, SCRN2, TRAPPC12, ARHGEF2, GGT7, STK3, NUDT9, ARHGAP12, SDE2, TMEM245, SRC, RFTN1, HUWE1, WASHC2C, PALMD, PSMA4, DOCK9, TBC1D9B, STRN3, RAB12, CLK1, DOCK5, MAST2, NFIX, DENND5A, EEF2K, NUMB, RABL6, FAM234A, GIT1, EIF3G, EEF1D, SRSF9, TASOR, EIF4G2, TAOK1, TXNL1, GLRX, PDLIM3, SEPHS2, TAB3, PDLIM7, CAPZB, DMD, PRRC2C, PPP3CB, RBM5, NLRX1, REPS2, EIF4B, NECTIN1, MFAP1, ADCY5, HNRNPM, MIEF1, DST, BCAS3, MYOM1, FTH1, DYNC1I2, FAM53C, ANK3, DNAJC6, AKAP6, NGFR, HABP4, RER1, UIMC1, RASAL2, MARCKS, SH2B1, DIDO1, NBAS, FHOD3, LSP1, SORT1, SMG7, AZI2, TRIM25, MYH10, MAP1B, ZC3HAV1, CPNE3, PCDH7, PLEC, TTN, CPEB4, SIPA1L3, ZC3H18, HCN4, ARHGAP25, RAD23B, DOK3, JPH2, TMOD3, KLC1, GLCCI1, RIPK2, MIDEAS, MPHOSPH8, RALGPS2, TTC7B, NUBP1, ZSCAN18, PHLDB2, AHSG, PHB2, XIRP2, TBC1D17

Column: pnas.2212118120.sd02.xlsx-PERIvNI-Gene_names
Caption: Dataset S02 (XLSX)  Click here for additional data file
Genes (1995): BIN2, PFKM, PIP4K2B, NCK2, ABI3, PPL, PRR12, MYLK, ZC3H12C, TNS1, EVA1B, INTS1, NUFIP2, STIM1, KIAA1217, UBXN4, CCNL1, ADGRA3, TBC1D2, SLC39A10, ARHGEF6, SOS1, KPNA3, CCNY, AGTPBP1, AP3D1, USP20, PEBP1, RYR2, LIN37, VCPIP1, SLC20A2, AAK1, SMC3, HSP90B1, FRS2, TJAP1, PTGES3L, TRAPPC8, TBC1D22B, NEBL, FBXO16, SYNPO, NUCKS1, CD34, CHMP3, RIN1, PPP1R12A, UBE4B, C11orf96, GAP43, CARMIL1, DLC1, MTMR6, NAV2, RPRD2, LIPE, FLCN, PANK2, STRIP1, CDS2, USP34, PA2G4, WAPL, NSMCE3, C2CD5, LIMA1, ATP8A1, SUB1, VPS26A, TOMM20, SYN1, CDV3, ZBTB20, PKNOX1, PHLDB1, ESAM, CLASP2, HSPB3, RUNX1, BRF1, TMX4, NOP56, PCBP2, VCAN, ARHGEF15, ABLIM1, SMARCC1, UBL7, MAP2, JDP2, SEPTIN9, NR2F6, LPIN1, HABP4, SP4, CAMK2B, TERF2IP, ZNRF2, PRICKLE1, APOBEC2, MDC1, ITGA5, ANXA6, ICE1, EIF4EBP2, ZBTB7A, KIF1C, PRPH, PLEKHA6, DDX20, FOXJ2, KLHL9, NFATC2, ATN1, MAGED2, LURAP1, DOK7, PRKAB2, PCF11, BLTP3B, FUNDC2, EPS8, NEMF, PEAR1, TRAPPC12, APPL1, PTPN12, DDX41, RALBP1, NUMB, KCTD12, GNL1, FBXO42, NEXN, CADPS, NDRG1, MYH4, STRN, DDX55, MYL2, MBP, RAB44, RALY, SMN1, OSBPL9, ANKRD17, MTUS2, COL16A1, CDK17, BNIP2, OGFR, FIP1L1, RILPL1, NOP2, ARHGAP45, XIRP2, BAG3, CBX6, ZNF768, RILP, PDLIM2, WDR20, LDHB, TRIP10, HAUS7, PI4KB, TAB2, ZNF521, NDRG3, KTN1, TPI1, C10orf71, ACLY, UNC93B1, PPP1R3D, SLC16A7, PGRMC2, ARK2N, C2CD4C, RPTOR, ZEB1, PPM1B, INTS10, PJA2, RCOR3, SEMA6D, ZC3HC1, PCDH7, CASC3, ADCY9, DMXL1, PRKAA1, APBB1IP, LMNA, SCAF8, MYH14, SNRNP200, BCL9L, SPTBN1, DNM1L, SPECC1L, PNN, TTC28, STMN1, PABIR1, NHERF2, RPS6, ABCB1, IRS2, WIPF3, HDAC1, UTP14A, APBA1, KLC1, HEXIM2, NKAP, TGFB1I1, CDK12, TASOR, NUP214, FUBP1, ZFP36L2, SSBP3, EIF3K, PIP4P2, C1orf198, CRK, SERPINA10, WDR55, MLIP, TSC22D3, MACF1, USP47, ARAF, EIF1AD, TAGLN2, GATA6, RCOR1, RBM26, MYOM3, UBXN2B, RNF113A, NCKAP5L, MMGT1, DYNC1H1, SH3RF2, CIC, PGRMC1, MCM3, SLC4A3, AIFM1, NFIA, RIC8A, SGSM1, PUM1, UGP2, KNG1, ITSN2, PCGF6, TIMM8A, USP7, TPCN1, CBX3, STK39, TGS1, EEF1B2, HDAC2, YAP1, TNS3, PMM1, DCAF6, SZRD1, FXYD1, RER1, AFF4, BRAP, CDKN2AIP, UBFD1, STK3, DENND5A, SNAP23, ATP2B4, ULK1, TMX1, IRX3, HNRNPA2B1, POLR1A, NUMA1, IRS1, CRTC2, FNBP4, CCSER2, USP24, TNIP1, ALDOA, MRGBP, SASH1, DDX54, SLC25A46, CSDE1, HDLBP, CCNYL1, ZNF251, CIRBP, ZDHHC20, ZC3H4, PHKA1, JPH2, SCAMP2, UBXN1, STRN4, DMTN, LUC7L3, TMEM94, HDGF, RAD21, PPFIA1, FILIP1L, ACACA, NEK1, CSRP3, LRRFIP1, CWC22, TGOLN2, TRAFD1, PKP2, FNBP1, TCEAL3, RNF139, MYOM2, PKN2, BCLAF1, ZFYVE16, KANK1, CRYAB, PELP1, SLC7A14, IGFBP1, LUZP1, UNK, NUP88, SUCLA2, NGFR, HERC2, TMEM40, PI4KA, SNIP1, FAM234A, ADAM9, HSPB7, SRRT, AMOTL2, MKNK1, FETUB, SNRNP70, PAWR, LPIN2, ADCY6, LRCH1, FHOD3, NUDC, COL4A2, SMG6, RAF1, PDCD4, GSE1, SMIM13, TMEM245, CYTH4, KDM1A, CAPZB, UNC80, PSMD2, IRF6, SAC3D1, KALRN, CENPF, TBC1D1, FCHO2, BCL2L13, MAPK14, SEC62, PTPN11, IL6ST, RFTN1, MTMR2, MRTFA, GPHN, NMD3, DAXX, PDHA1, SLC25A20, RPS3, PHKB, ABI2, BLOC1S3, NIBAN1, PTPRK, TIAM2, KLF6, ACTN2, GTF2F1, DYNC1I1, MSH6, ASAP1, ARHGEF17, WWP2, RNF20, CMKLR1, CHMP5, PPM1A, DIDO1, TRAM1, NIBAN2, TOMM70, RPS3A, MTDH, RAD23B, HNRNPUL2, ANTXR1, HNRNPU, GRAMD1A, CDK13, PNPLA6, VASP, MIOS, MYH7, CLMN, LMOD2, KCNB2, IL12B, IL1RAP, OPTN, PPP1R26, MVB12A, EIF4G3, KIF5B, CDK16, PPIG, PLIN4, OSBPL11, SRPK1, SIPA1L2, LDB3, SNTA1, ROCK2, TJP2, SRP72, PTPRC, RB1, CAP2, ABLIM2, DDX51, CAV2, NMNAT1, SHANK3, PLEC, JUP, ATXN1L, LRCH4, OTUD4, DDHD1, PBDC1, FARP2, LARP1, UBE2E3, PHACTR4, EEF2K, LATS1, MON1A, NUDT9, SERINC1, GPSM3, RIF1, TRIM2, MCRIP1, KIF21A, UBE2V1, PGM1, POLR2A, C1orf35, MEF2C, KMT2A, MFSD6, MEF2A, NDUFB7, PPP6R1, PSMB6, ARID1A, MYO18A, DENND2C, HEATR3, FRMD8, PPP1R1C, TRIM24, SLC2A13, SUPT6H, FTH1, SERBP1, CCDC9B, TCF12, EFHD2, WDR48, BMP2K, EIF5B, UQCRC2, SPATS2L, SMG9, SNTB1, ENAH, TAX1BP3, DTNA, IGFBP5, EVL, SYDE1, GOLGA1, PPP1R12C, KMT2D, SLC2A4, TAX1BP1, BCL6, MYBBP1A, WIPF1, RELCH, URI1, TBKBP1, TFEB, LNPEP, LRRFIP2, ARFIP1, CHLSN, METTL22, ARHGAP24, ARFGAP2, CCNT2, RAPGEF1, EYA1, CLN3, LENG1, ACIN1, PRAG1, SUPT7L, SSRP1, TAB1, DNAJB6, KANSL1, ALG3, HSF1, DFFA, SPAG9, SMTNL2, SYNJ1, MYH9, SLC12A4, MYH6, NDUFB11, UPF1, CHMP2B, CGNL1, TBC1D4, ANKRD26, MGRN1, PPP4R3A, DEK, NCOR2, GRAMD4, MAML1, PRKRA, DSG2, MAP4K5, DLGAP4, NFATC2IP, PDE2A, PROB1, CSNK1D, SRRM2, SMCR8, TRIOBP, DDX42, MXRA7, DBNL, SUFU, SIRT2, USP6NL, NSRP1, SH3D19, NBR1, RING1, GPRC5B, PPIP5K1, LPP, PIEZO1, PDS5B, NHSL1, DCAF10, CEP68, TRPT1, NAA15, ARFGAP1, PPP1R10, ZDHHC8, NUP155, CTTNBP2NL, TNIK, F9, MFSD11, MAST2, EHD2, PPP1R7, RIPOR1, MNAT1, TAMALIN, LARP6, GAB1, CNKSR3, DIS3L2, EBAG9, GFPT2, SCAF1, PAG1, RB1CC1, HBP1, HELLS, PTK2, DYNC1LI2, LRBA, BACH1, EIF4EBP3, PPP1R14A, TRIO, PWWP2A, MYO18B, HECTD1, CEP43, DNAJC21, RPIA, MB, NCOA7, VPS4B, PRPF31, PHF2, WDR26, NHERF1, SLC9A1, BBS10, UBR4, PRKAR1B, ARHGEF40, YY1, TENM2, JMY, YTHDC2, XRN2, PDE4D, HMGN3, HUWE1, MAP3K3, CHGB, ADGRA2, NFIC, EPS15L1, ITIH2, MARK1, SPTAN1, IRX5, EML4, EIF3B, PSD3, MAP1A, PLEKHG1, ZNF687, EXOC5, POPDC1, LSP1, TNNI1, AP3B1, MINDY1, ADRB1, NRBP2, RBM12, PRRC2C, HAX1, CTNNA3, SVIL, PEAK1, VPS50, FNTA, PGAM1, TTYH2, ANKIB1, SORT1, ATAD3A, ARL16, NF1, U2AF2, STBD1, GCFC2, TRIM16, MAP1S, HECW2, USP16, DENND4C, EHBP1, DBR1, THOC1, SZT2, STAU1, OTUD7B, EIF2A, LSM11, BIN1, LARP4, ARHGAP5, FLNC, TTN, GOLGA3, ZC3H8, HNRNPA3, GTF3C4, NOL3, PEA15, SLC4A2, NHSL2, THUMPD1, PHF10, TPPP, AMFR, GAB2, DES, MYLK3, RBM4, NRDC, ZEB2, NOL8, HERC1, DTD1, USP8, PCIF1, DOCK9, MICAL3, AHCTF1, VSIR, RPL22L1, PPFIBP1, MAGI1, FGD4, RBM5, ERBB2, RAB12, TTC33, RPRD1A, HSPBP1, ZFR, IRF2BP2, MATR3, DOCK5, GLCCI1, ATF2, DCAF8, NIPBL, PPIP5K2, PRPF38B, PEX19, PDLIM3, ABCC5, COPB2, OLFML2A, INPP5J, EXO5, PANK4, TSLIG2, SP100, ASXL2, FARP1, G3BP1, DENND2B, GOLGB1, EPHA2, MAPT, SRSF11, THAP12, APOL1, TAOK1, PDCL, CDKN1A, GRIPAP1, PLCL2, TRIM25, MUC16, NDE1, TOM1, SEPTIN5, DOCK1, XRCC1, PLA2G4A, SCG2, SLC4A4, DDA1, HLA-B, VPS26B, ATP1A3, HSPB6, SMTN, KIAA1143, CD99, PHACTR2, CYB561, GJA1, CLIC6, ARAP1, RPL10A, RPS6KA4, IMMT, CACNA1C, CD276, SCN7A, GATAD2A, FAM219A, DYRK1A, MLF2, PRKAG2, RBM15, TIPE2, CAMSAP2, SGTA, OSTM1, PI4K2A, RALGAPA2, UHRF2, GPR155, HSPG2, PRKAB1, PRPF40A, DGCR8, ARFGEF1, ATP5PO, HNRNPD, LYN, LASP1, RNF4, PSMB5, INPP5D, FUNDC1, ACAP2, PRKAR1A, SRSF4, PCM1, F2R, CMYA5, SARS2, PRKCA, CKAP5, BCL7B, PTPN1, CSRP1, USP10, PARK7, ATG9A, EIF4E2, PRKAR2B, JUND, ATP2A2, ZFP36L1, KSR1, CPT1B, LARP1B, APC, GBF1, GPATCH8, PFKP, PDE1C, OCIAD1, SNX24, CHRM2, PFDN4, SGTB, ACSS2, SF1, EPRS1, TMPO, IRAG1, PIAS1, MCC, MAP1B, NACA, SDC4, BCLAF3, JCAD, RPL3L, VDAC1, ANKS1A, STRIP2, NAV1, EIF4EBP1, GFPT1, RASA3, OGA, NR3C2, AHNAK, PALMD, NPM1, ARHGAP23, RANBP2, C1orf56, SPP1, QSER1, PHB1, AHSG, OTUD1, NDRG4, CTNNB1, LBH, CAVIN3, CALU, GATAD2B, TEX2, DTNB, NES, WRAP53, PABIR2, RAD23A, RGCC, MAPK8IP3, PDLIM4, CERS2, MTX3, BUD13, PUM2, SHB, ADRM1, CHM, ZNF503, ITGAV, ZC3H11A, PSMA3, COPS3, DCLK2, FHL2, CDC42EP2, CFAP43, CHCHD3, MTMR9, CSTF2, PDZD2, FBXL20, RAB8A, PTDSS2, BCKDHA, SHROOM3, PATL1, HDAC4, SEPTIN4, SHC1, FGD3, CACNB2, TRAK1, RPRD1B, HRC, LARP4B, SYMPK, IRF2BP1, SYNPO2, PCYT1A, WRNIP1, MTMR3, NPPB, SCN5A, SHARPIN, MIA3, MYPN, MAVS, EHBP1L1, PPM1J, AKAP1, SLC4A1AP, RAPGEF2, MARCKS, CTTN, SERPINC1, DST, TNFAIP1, MYO9B, AFAP1L1, RGL2, YBX1, POLR2M, MSRB2, ARHGAP35, PACSIN3, TACC2, MCRS1, FNBP1L, SNCG, ZBTB38, HSPA12B, INF2, CCAR2, PTPN3, PLEKHA2, ZNF446, HIVEP2, EPB41L1, FXR1, VIM, BIRC6, TP53BP2, LCP1, TRAPPC14, HSPB1, ABHD2, RICTOR, STARD13, HMCN2, EYA4, PLN, STAU2, CSNK1A1, NUBP1, TOE1, DOCK2, PPP1R12B, TCOF1, SNTB2, TNRC6B, WIZ, AKAP6, SIPA1L3, SRC, MYCT1, VDAC2, STARD10, RNASEH1, TBX2, SQSTM1, RRP12, MYEF2, RIOK1, ZNF135, TMF1, TOM1L2, DDX24, PLEKHO2, HSP90AB1, DCBLD2, MYBPC3, NDUFV3, SMARCA2, OSTF1, PKP4, SYNM, PHLDB2, CPSF7, OGDH, HDGFL2, HNRNPA1, SRSF6, TAF6, SPTB, DKC1, PPP2R5D, CUX1, MTCL1, ZNF358, LMO7, CPNE3, ATP13A3, ALS2, EMCN, BLTP3A, SMARCA5, RYR3, IQSEC1, DCAF5, TBC1D9B, RRAS2, NR2C2, LEMD2, EPS15, ADGRG7, PCYT2, VLDLR, MYL3, CTU2, GNG12, SEMA4D, HMGN1, ANKLE2, ARHGEF12, RBM12B, CNOT12, UBXN6, PLXDC2, C1orf52, ZKSCAN1, FRMD3, CCDC86, STK32C, RBL2, TAF15, AMPD3, CEBPZ, ATP11A, SON, CDC42EP3, GEMIN5, CAMK2D, ETFA, PACS2, SNW1, BORCS5, RAB11FIP5, PLEKHG2, BCKDK, EXOC1, PSMD1, STX4, DDX10, OBSL1, DNAAF1, RFX4, MRPS17, TOP2B, CCR1, SUPV3L1, DCLK1, ANKRD2, MAPK1, GOLIM4, EDC3, GLRX, JPT1, PHF8, UBA1, SMARCA4, AQP7, TSC2, PPP2R5A, MXRA5, GRB10, JARID2, FBN1, SEC16A, AHDC1, ACO2, PPP1R13L, MIEF1, PSIP1, NONO, PRRC2B, NASP, PCDH1, NUP98, ADRB2, BAZ1B, MPRIP, NLRX1, PUS1, RABGAP1, TBC1D15, MAPRE2, MVP, MIDEAS, PITPNM2, GOLGA4, DHX57, PARN, LMOD1, SCFD1, FKBP15, MORC2, ERICH1, NBEA, TRMT2A, GPI, NFIB, ZC3H15, VCL, MEF2D, SENP7, FOXC2, MTSS2, RHBDF1, LRRC10, TTC7B, TOR1AIP1, ZNF804A, EPN2, STX12, PNPLA2, TLN1, PPP1R9B, MED24, DCP1A, AKAP12, RASGRP2, FOSL1, POGZ, DNM3, GPATCH2, FLT1, ARHGAP21, KIAA1191, MFAP1, GTF3C2, TCAP, BAIAP2L1, CAV1, UBAP2L, RUSC2, SH3KBP1, DLG1, UIMC1, MBD2, ARHGAP1, MAP3K5, PLEKHA3, LSM14A, KIF13A, OSBPL3, VCP, TPM1, KANK2, BCL7C, TLK1, PPID, PRR33, CSTF2T, IRF2BPL, ZZEF1, NAF1, VPS4A, MCCC1, TXNL1, PKD2, GIT2, ARHGAP27, SORBS1, STK10, PPP1R3A, ZNF677, DPF2, AGO2, BAG6, PERM1, FBXW9, ZFAND5, CAMSAP1, RABGEF1, FGA, PACS1, SLC16A1, KBTBD11, FLNA, EIF4B, SMIM1, DNPH1, PBX2, ZC3HAV1, CEP170B, DBN1, CD248, HLA-A, CKMT2, CAVIN1, PGM5, HDAC5, MDH1, EDC4, RABGAP1L, PURB, SAMD4A, CXADR, PRRC2A, POPDC2, PEX1, EVI2B, CLIP1, FOXC1, TNNI3, ZFP36, BOD1L1, CAAP1, KLC4, RGS3, PHRF1, POLR1F, FLII, SELENOP, CBX5, STUB1, BEST1, PCDH18, PLCD3, ADGRL2, WNK2, GIT1, ARHGAP10, HNRNPDL, ATXN2L, CXorf38, SEC22B, RABL6, HDAC7, ELAC2, XPO6, SPARCL1, MTUS1, CAST, GSK3A, C2CD2L, TLN2, GSK3B, HNRNPL, CSTF3, WASHC2C, CANX, SYNRG, SLC4A7, LRIG1, TAOK3, STRN3, GPS1, EEF2, GATC, GPATCH4, RMDN3, CHD7, HTATSF1, FRMPD3, MED1, ANKHD1, PHIP, CSNK1E, TPMT, MVD, RSF1, MARVELD2, DBNDD2, SMARCAD1, VWCE, MYH10, ASAP2, WWC3, MADD, DPYSL3, CCDC6, MAF1, EPB41, RNF111, IGF2R, TFG, RAP1GAP2, LGALS1, YBX3, EAF1, FOXK2, CNNM3, KIF13B, RANBP10, STAT1, LMCD1, GTPBP1, REPS1, NBAS, CPLX1, CRTC3, NEK9, MCM2, WIPF2, DDB2, DNAJC6, SAMD4B, ITSN1, EGFR, ZHX3, WDR62, SPIDR, RBMX2, NAB2, XPO4, SLC38A1, TMEM134, DYRK2, CSNK1G3, SOD1, ABRA, ATXN2, AFDN, RAB2B, ZDHHC5, VPS13D, FRY, CDC42BPB, PARG, CDKN1B, UBE2O, CCDC82, ENTR1, RBM8A, CDH2, CLINT1, INPP4B, SLC25A11, FHIP1B, AKT1S1, RBM6, USP32, WFS1, CLUH, HNRNPC, EXOC4, SF3A1, TRIM54, ABR, HSPB8, GAK, MICALL1, NUCB1, DENND4A, CLIP2, AQP1, ARRB1, ATG2B, PRCC, LGALS3BP, SART1, FAM193A, USO1, KCNQ1, NFIX, THRAP3, CTNNBL1, EIF2S2, PRKD1, ABL2, CCDC25, ERC1, SMPX, PML, HACD3, USP15, SPHKAP, GLCE, HSP90AA1, DPYSL2, SRSF1, NOP58, CD44, NOTCH2, PDE3A, SRL, BRD1, TAGLN, UPF2, TRIM44, STK11IP, ZFC3H1, MAST3, CRYBG3, SORBS2, KRI1, CCND2, CILP2, EML1, PARD3, CPSF4, EIF4G2, ZC3H18, TMEM230, ETV6, PALM2AKAP2, HNRNPK, USP14, PDZD8, ZYX, ARHGEF7, SEC61B, USP9X, BYSL, CALD1, PRKCH, WNK1, DOT1L, PCBP1, TSC22D4, DENND1A, SLU7, RAB11FIP1, ZMYM4, SRSF10, CLASP1, KCNJ8, SYNE1, ESYT2, NRAP, KHDRBS1, FN1, PHB2, PLEKHA5, AFF1, KLHL25, RAB3IL1, ROCK1, PKM, EIF3G, BRAF, STX7, NOB1, LIMCH1, SSB, ARMCX2, STT3B, XPR1, ZNF318, RBM39, MARK3, RBM34, ERRFI1, ITPRID2, GORASP2, ABCA2, FSTL3, TJP1, MAP4K4, FOXE3, RBM17, NEDD1, CIRSR, SYNE2, POP1, NMT1, ABCF1, TFE3, SAMSN1, PLEKHG5, MTRES1, PDCD5, KHSRP, EP300, TXLNB, ADAMTSL3, FBLN1, MON1B, RETREG3, MAPK3, PTDSS1, SH3BP4, LEMD3, PPM1K, OSBPL6, SPEN, SH2D4A, LARP7, RERE, ANK3, RALGAPA1, NCK1, ARL6IP4, PALLD, SLTM, THOC5, CTR9, HSPA5, TMEM51, ADD1, IFI16, JMJD1C, ATRX, TSHZ2, RBBP6, NOS3, MAP2K2, DNAJC1, DOK3, FOXJ3, KIF1B, AMER1, MICAL2, TTBK2, C9orf78, KLHL31, ATXN3, LRRC47, FBXO31, MPP2, NSUN2, SMARCC2, MTSS1, SLAIN2, OBSCN, KIDINS220, SCRIB, NAP1L4, CNN3, PACSIN1, LEO1, LSG1, CAVIN2, PLPP7, ATF7IP, RASIP1, MYZAP, CDK18, PAK1, RBM25, FOXK1, DMD, TBC1D5, LMTK2, TBC1D10B, ZNF479, SP1, ZSCAN18, BORCS6, XIRP1, EIF2B5, MPHOSPH8, RARS2, EPB41L2, CEP170, PRKAR2A, KANK3, CDK14, CASKIN2, CDC42EP4, AKAP8, DHX29, ZMYND8, DAPK3, VPS54, CPEB3, EPC2, PTBP3, DLD, SGCA, PFKFB2, SH3BP5L, CD2BP2, HTR7, CDH19, SRRM5, RSRC2, RALGAPB, AKT1, PDS5A, GPAM, AAMDC, TSPYL2, TSFM, RASAL2, MOGAT2, OXSR1, SMG1, COBL, L1CAM, MED26, CPNE5, TUT4, CLNS1A, GAPDH, TRIP12, LMNB2, MECP2, ASMTL, SNX17, ZRANB2, RBM20, UTP18, PWP1, FILIP1, PLEKHF1, SH3PXD2A, UTP20, MTFR1L, WTAP, TBX3, TANC2, KCNH2, POLM, SEMA4C, GIGYF2, EMD, CSDC2, RTKN, PRPF40B, BBLN, AK1, TAF12, GPRIN3, S100A9, PCNT, CASZ1, ZFYVE19, UTRN, PLEKHF2, ANK2, TP53BP1, JPH1, ZCCHC2, BABAM1, ZNF830, ALKBH5, PRPF3, PCNP, SFSWAP, NCOR1, TCP1, ARFGEF2, DOCK6, CENPC, ZNF639, BCL10, GAPVD1, CD2AP, THSD4, MRC2, DDX21, RBSN, DSC2, TFIP11, RCSD1, ZNF469, SRRM1, BZW1, PALM, ILDR2, BLTP1, NDRG2, CCDC8, H2AX, DNAJC2, ANKRD13D, SRPK3, EEF1D, SUN2, SGK3, RBM10, CBLB, ATP5PB, MTOR, HTT, MAP7D1, DYNC1LI1, MFGE8, KPNA4, PNKP, CLEC14A, CNOT2, PRP4K, BSG, KIAA1671, SSPN, SOD3, GALNT6, MAST4, RABEP1, DARS1, TNS2, MCF2L, SLK, ATXN1, RANBP3, ARHGAP12, HADHA, RABEP2, ALPK2, PLIN1, SLC12A7, ACD, LONRF1, PRAM1, PPHLN1, SF3B1, MAP3K7, TCF4, CERT1, TANC1, FAT4, OSBP, ZNF185, DHCR7, HMGA1, KIF1A, SHROOM4, CARHSP1, NUAK1, ELF1, SLC8A1, ARHGEF11, RPS6KA3, CAVIN4, COIL, SCAF11, ARHGAP29, ATAD1, PPAN, BCR, HCN4, SRSF9, SEC31A, SIPA1, ILF3, SYNPO2L, ITCH, SIK3, TRA2A, GYS1, SRF, CKM, IWS1, CYLD, RALGPS2, AMOTL1, ZNF281, PLCL1, SUGP2, NELFE, RPLP2, PDLIM5, SQOR, TRAPPC9, IGF2BP2, SMC4, GTF3C1, VEZT, PPP6R3, FKBP5, CHAMP1, MPLKIP, SRPK2, SPG21, RRAD, LRP1, PLPP3, SNRK, RTN4, FAM76B, SAFB, MIB2, TBC1D17, MID1, MFF, ADD3, ARHGAP17, TRIM28, PRKD3, COBLL1, MB21D2, VIRMA, PGM2L1, PITX3, SP3, LRWD1, ABLIM3, DCAF13, SORBS3, MCRIP2, PAIP1, UBE2E2, BCAR1, ADD2, SRSF2, CENPA, TPD52L2, CYCS, PARVA, NCAN, CTNND1, AKAP11, CTNNA1, ERBIN, PLEKHA7, TXLNG, CHD4, DNAJC17, CCDC9, PDAP1, EEA1, CRIP2, SLC29A2, PXN, PGM3, BCAM, NBEAL2, MARCKSL1, ELMO1, ARHGEF2, CROCC, TNC, CYBRD1, FERMT2, HOMER3, UNC13D, TBC1D2B, MYOZ2, TACC1, LIMD1, GRAMD2B, XPC, ATP1A2, USP39, DNAJB11, RSL1D1, SH3BGR, DAPK2, SPEG, MCM3AP, GOLGA2, ARVCF, MYH11, DHX16, WDR44, KLC2, LRRC8C, FYN, USP5, SUDS3, MRPS16, EMILIN3, TRAPPC10, KLHDC4, UNC13B, TCEA1, MYCBP2, ZFPM1, DVL3, C1orf21, PAXBP1, HIRIP3, KDM2A, PHC3, DSP, FOXO3, TRPS1, MYOM1, AGFG1, PCSK9, NCOA3, ZNF148, ICA1, EPB41L3, CPEB4, MEPCE, MIGA2, AKAP13, CTPS2, FAM53C, FOSL2, TLE3, LPIN3, CCDC85A, FBLN2, PPME1, DOP1B, PAK2, PECAM1, ALPK3, CCDC92, ARHGAP31, CCDC141, SRCAP, PRKCD, ARMCX3, EIF4G1, PPP1R37, FSBP, DYNC1I2, SPTBN4, SNX16, MTFR1, MINK1, FXR2, NEFM, ALDOC, MYOZ1, ZNF106, ZC3H13, TRPM7, GPN1, ERCC5, DOCK7, PKN1, CLGN, SSH3, SEPTIN7, MDN1, TBC1D25, PVR, FLOT1, CTNND2, BNIP3, RFX1, MAP4, RBM14
